Paper: PMC3557294 (part 2 of 2)
Gene lists read by software from the paper's tables and supplementary files (Rummagene). Names were converted to human gene symbols, whatever the organism studied; row order is not kept.

Column: pone.0054613.s006.xls-Sheet1-Unnamed_1
Caption: by estrogen treatment alone (Figure 4B). A list of these genes is provided in **Table S3**  Genes determined to be significantly regulated by estrogen +4HT, estrogen+endoxifen or estrogen+ICI, but not by estrogen treatment alone. (XLS)  Click here for additional data file
Genes (203): ABCG1, ACTA2, ADCK2, AGR3, AKR7A3, ALDH3A2, ALG8, ANGPTL4, ANKRD33, APH1A, APOBEC3B, ARF5, ARHGAP35, ARHGAP45, ASB6, ASCL1, ASPSCR1, B3GALNT1, B4GALT1, BCL2L1, BLMH, BRIX1, BTG3, CACNA1H, CACNA1I, CBX3, CCDC71, CD151, CD68, CENPH, CERS2, CITED4, COBLL1, COQ10B, COQ8A, CSNK1A1, CSRNP1, CSTF3, CTDSP1, CTSD, CTSF, DCLRE1B, DDX50, DEGS2, DHX30, DMAC2, DUSP1, ELMOD3, ERBB3, EXOSC9, FHL2, FIP1L1, FKBP4, G3BP1, GAA, GABARAP, GLYR1, GNL3, GPR37L1, GRB14, GSE1, GTF3A, H1-10, H3C8, HCST, HDDC2, HEXB, HLA-A, HNRNPA1, HSP90B1, HSPB8, ID1, IER5L, IGF1R, IL16, IL17RC, IQCB1, ITGA6, KBTBD11, KCNF1, KCNK6, KIF20B, KIF2A, KLF11, KLF5, KRT13, LAPTM4B, LDHD, LGALS3BP, LRR1, LTV1, LYAR, MAP3K14, MBNL2, MED16, METRNL, MND1, MORN2, MRPL19, MUC1, NBEA, NBEAL2, NCAPH, NDUFAF2, NDUFB6, NEIL2, NELFB, NKX3-2, NME1, NOP16, NOP56, NUDCD2, NUDT22, OLFM1, OPRL1, ORC6, OSGIN1, PARP2, PCNT, PCSK6, PDPK1, PGAP3, PLEKHM1, PMM1, PODXL, POLQ, PPP1R3C, PPP2R2C, PRDM4, PSMC1, PTGER4, PTGES, PTGES3, PTGFRN, PTPA, RAB43, RAMP3, RARS1, RASD1, RBP7, RHOBTB1, RHOF, RIPK1, RIT1, RND3, RNF144B, RNF5, ROGDI, RORC, RPL7L1, RPLP1, RPS24, RSL1D1, RSPO3, SAAL1, SAFB, SDF4, SDHAF3, SDK2, SEMA3F, SERHL2, SFPQ, SH3RF2, SIPA1, SLC27A1, SLC39A1, SLC47A1, SLC7A1, SLC7A5, SNX24, SPINK4, SQSTM1, SRM, ST8SIA4, SYAP1, TADA3, TAF5, TCP1, TENT5C, TFPI, TFPI2, TLE5, TLE6, TMCO6, TMEM120B, TMEM175, TNFRSF12A, TOP1MT, TOPBP1, TRADD, TRAF7, TRAPPC9, TRERF1, TUBA3D, YEATS2, YIF1B, YIPF1, ZDHHC12, ZNF354A, ZNF385A, ZNF668, ZNF687, ZSWIM3
